Paper: PMC4406472
Source: Rummagene, which extracts columns of genes from supplementary tables. Genes are given as human symbols even where the study used another organism, and not in the table's order.

Column: v1.xml-TABLE_3-Molecule_type
Genes (17): FGF2 CD247 HIF1A AGT NFE2L2 PKD1 KITLG TLR2 NKX2-3 TLR7 ERBB2 HRAS OGA POR IL3 TLR4 IFNG
